Paper: PMC12350399
Source: Rummagene, which extracts columns of genes from supplementary tables. Genes are given as human symbols even where the study used another organism, and not in the table's order.

Column: Table1.xlsx-Supplementary_Table_S1_Ammonia-x
Genes (1120): A2M, AASS, ABAT, ABCA2, ABCA3, ABCA4, ABCB1, ABCB11, ABCB4, ABCC2, ABCC3, ABCC6, ABCC8, ABCD4, ABCG2, ACACA, ACACB, ACAD8, ACAD9, ACADL, ACADM, ACADS, ACADSB, ACADVL, ACAN, ACAT1, ACE, ACHE, ACP1, ACSF3, ACTB, ACTG1, ACTN3, ACY1, ACYP1, ADA, ADA2, ADAMTS13, ADCY1, ADCY10, ADCYAP1, ADCYAP1R1, ADGRG6, ADH5, ADPRH, ADSL, ADSS2, AFF1, AFP, AGA, AGL, AGPS, AGR2, AGTRAP, AGXT, AHCY, AICDA, AKR1A1, AKR1D1, AKT2, ALAD, ALAS2, ALB, ALDH18A1, ALDH2, ALDH3A1, ALDH4A1, ALDH5A1, ALDH7A1, ALDH9A1, ALDOA, ALDOB, ALDOC, ALG11, ALMS1, ALPI, AMD1, AMPD1, AMPD2, AMPD3, AMT, ANK3, ANXA2, AOC1, AOC3, AOX1, APC, APOA1, APOBEC3A, APOBEC3B, APOBEC3C, APOBEC3D, APOBEC3F, APOBEC3G, APOBEC3H, APOE, APP, APPL1, AQP1, AQP11, AQP2, AQP3, AQP4, AQP5, AQP7, AQP8, AQP9, ARG1, ARG2, ARHGAP1, ARHGDIA, ARHGEF5, ARSA, ASGR1, ASGR2, ASL, ASNS, ASPA, ASPG, ASPH, ASPN, ASRGL1, ASS1, ATF1, ATF2, ATF3, ATF4, ATF5, ATF6, ATG13, ATP1A1, ATP1A3, ATP5F1A, ATP5F1B, ATP5F1D, ATP5F1E, ATP5MK, ATP5PO, ATP6V1B1, ATP6V1B2, ATP7B, ATP8B1, ATPAF2, AUH, AZGP1, B2M, BAD, BAG2, BAG3, BAX, BCAT1, BCAT2, BCHE, BCKDHA, BCKDHB, BCKDK, BCL2, BCL2A1, BCL2L1, BCL2L11, BCS1L, BDNF, BECN1, BEST1, BID, BNIP3L, BRCA1, BTD, C1S, C3, C4A, C5, CA2, CA3, CA5A, CAD, CADM1, CALB1, CALCA, CAMP, CANT1, CARD10, CARS2, CASP3, CASP7, CAT, CBS, CBY1, CCL16, CCND1, CCR1, CCR5, CCS, CCT5, CCT6A, CCT6B, CCT8, CD36, CD47, CD79A, CDA, CDH1, CDK1, CDKN1B, CDKN1C, CDKN2A, CDKN2B, CDKN3, CEBPB, CELSR1, CEP290, CEP89, CERKL, CFI, CFL1, CFLAR, CFTR, CHEK2, CHKB, CHM, CKB, CKM, CKMT1B, CKMT2, CLCN5, CLK2, CLNS1A, CLU, CNGA3, CNGB3, CNP, CNR1, CNTN2, COL4A2, COL4A3, COLQ, COMT, COQ6, COX15, COX6A1, COX6B1, CP, CPOX, CPS1, CPSF6, CPT1A, CPT2, CR1, CRBN, CREB1, CRX, CRYAB, CRYM, CS, CSF2, CSF2RA, CSF2RB, CSNK1A1, CST3, CTBP1, CTDSPL, CTH, CTNNB1, CTPS1, CTPS2, CTSB, CUBN, CUL1, CUL4A, CXCL8, CXCR1, CXCR2, CXCR4, CYBA, CYC1, CYCS, CYP1A2, CYP21A2, CYP27A1, CYP2B6, CYP2D6, CYP2E1, CYP3A4, CYP3A7, CYP4V2, CYP7B1, DAO, DAPL1, DARS1, DBH, DBI, DBT, DCDC2, DCTD, DDAH1, DDB1, DDC, DDIT3, DDO, DDX5, DECR1, DGUOK, DHFR, DHPS, DHX30, DICER1, DLAT, DLD, DLG1, DLK1, DMD, DNAH8, DNAI1, DNAJC19, DNASE1, DPAGT1, DPEP1, DPP4, DPYD, DPYSL2, DUSP19, EARS2, ECHS1, ECSIT, EDARADD, EDN1, EDNRA, EEA1, EFS, EGF, EGFR, EIF2AK2, EIF2AK3, EIF2AK4, EIF3E, EIF3F, EIF3H, EIF3L, EIF3M, EIF4E, EIF4G1, ELANE, ELN, ELOVL5, ENO1, ENO2, EP300, EPO, ERN1, ETFA, ETFB, ETFDH, ETHE1, EYS, F10, F13A1, F2, F3, F5, F7, FAAH, FADD, FAH, FARS2, FAS, FASN, FASTKD5, FBXL4, FDPS, FGF1, FGF2, FGFR2, FH, FHIT, FLAD1, FLG, FN1, FOCAD, FOXA2, FOXE3, FOXL2, FOXM1, FOXO3, FTCD, FTL, FUCA1, FUS, G6PC1, G6PD, GAA, GABPA, GAD2, GAL, GALE, GALK1, GALT, GAMT, GAPDH, GAREM2, GART, GATB, GATM, GBA1, GCDH, GCGR, GCK, GCSH, GDI1, GFAP, GFER, GFM1, GFM2, GGH, GGT1, GH1, GID8, GJA1, GJA8, GJB1, GJB2, GLA, GLDC, GLS, GLS2, GLUD1, GLUD2, GLUL, GMPR, GMPR2, GMPS, GNB1, GNB2, GNMT, GNPDA1, GOT2, GPC3, GPD1, GPD2, GPI, GPT, GPT2, GRHPR, GRIA4, GRIK2, GRIK4, GRIK5, GRIN2A, GRIN2C, GRIN2D, GRIN3A, GRM3, GRM5, GRP, GSPT1, GSR, GSTP1, GTF2B, GUSB, GYS1, H3-4, H6PD, HAAO, HADH, HADHA, HADHB, HAL, HAMP, HARS2, HBA1, HBA2, HBB, HBEGF, HBG2, HCCS, HCFC1, HDAC1, HDAC3, HDAC9, HFE, HGF, HIBCH, HIF1A, HLA-B, HLCS, HMBS, HMGCL, HMGCS2, HMOX1, HNF1A, HNF4A, HNRNPA2B1, HNRNPAB, HNRNPC, HNRNPK, HNRNPL, HNRNPM, HNRNPU, HOXA2, HPD, HPRT1, HRG, HRH2, HSD11B1, HSD17B10, HSD3B7, HSP90AA1, HSP90AB1, HSP90B1, HSPA1A, HSPA4, HSPA5, HSPA8, HSPB1, HSPB2, HSPD1, HTR2A, HTR3A, HYDIN, IARS1, IBA57, IBSP, ICAM1, IDH1, IDS, IDUA, IFI27, IFNG, IGF1, IKZF1, IKZF3, IL10, IL17RB, IL18, IL1A, IL1B, IL2RB, IL2RG, IL4I1, IL6, IMPDH2, INPP4A, INPP5D, INPP5E, INPP5K, INPPL1, INTS11, INTS7, IPPK, IVD, IVNS1ABP, JAG1, JUN, KCNB1, KCNJ10, KCNJ11, KCNJ2, KCNMA1, KIF11, KIF23, KIN, KIT, KITLG, KLF15, KLK3, KMT2D, KNG1, KRAS, KRT1, KRT18, KRT19, KYAT1, L2HGDH, LACTB, LAP3, LBP, LDHA, LDHB, LDLR, LGALS1, LGMN, LGSN, LIAS, LIPT1, LMBRD1, LMO2, LNPEP, LONP1, LOX, LOXL2, LPL, LRAT, LRBA, LRFN4, LRP2, LRPPRC, LSM4, LTF, LUC7L2, LYN, LYRM7, MAK, MAOA, MAOB, MAP2, MAP3K15, MAPK1, MAPK10, MAPK14, MAPK3, MAPK8, MARS1, MAT1A, MATR3, MB, MBP, MCCC1, MCCC2, MCEE, MDH1, MDH2, MECP2, MED1, MED23, MET, MFN2, MIP, MLYCD, MMAA, MMAB, MMACHC, MMADHC, MMP19, MMUT, MOCS1, MPC1, MPI, MPO, MPP3, MPV17, MRM2, MRPS16, MRPS22, MSH6, MSRA, MSTN, MSTO1, MT-ATP6, MT-ATP8, MT-CYB, MTCH1, MTHFR, MTIF2, MTO1, MTOR, MTPAP, MTR, MTTP, MUC1, MYBPC3, MYC, MYH7, MYL2, MYO5B, MYOC, MYOM1, NADSYN1, NAGLU, NAGS, NANS, NARS1, NARS2, NAXE, NBAS, NCAM1, NCF2, NCOR2, NDUFA6, NDUFAF1, NDUFAF5, NDUFAF6, NDUFV1, NEFL, NEFM, NF1, NFE2L2, NFKB1, NFKBIA, NFS1, NFU1, NFYA, NGF, NIT1, NLRP12, NOC2L, NOD2, NOS1, NOS2, NOS3, NOTCH2, NOX4, NPC1, NPC2, NPHP1, NPLOC4, NPPA, NPR1, NPRL2, NPRL3, NR0B2, NR1H4, NR2E3, NR3C1, NSFL1C, NTS, NUP153, OAT, OCRL, ODC1, OGDH, OGG1, OPA3, OPLAH, OTC, OXA1L, OXCT1, OXT, P2RX7, P4HB, PADI2, PADI3, PADI4, PAH, PANX1, PARD3, PARK7, PARP1, PAX2, PAX6, PBX3, PC, PCBD1, PCCA, PCCB, PCK1, PCK2, PCLO, PCNA, PCSK6, PCSK9, PDE4A, PDE6C, PDE6H, PDHA1, PDHB, PDHX, PDIA6, PECAM1, PEG3, PEX1, PFKM, PGAP2, PGM1, PHF8, PHKA1, PI4KB, PIH1D1, PIK3C2A, PIK3R1, PIKFYVE, PIN1, PIP5K1C, PKM, PLA2G1B, PLA2G2A, PLAT, PLAU, PLEK, PLEK2, PLG, PLPBP, PMM2, PNKD, PNP, PNPLA6, PNPO, POLB, POLG, POLR2L, POSTN, POU2F1, PPA1, PPARA, PPARG, PPAT, PPIA, PPIG, PPOX, PPP1CA, PPP1R12C, PPP1R15A, PPP2CA, PRDX1, PRDX2, PRDX3, PRDX6, PRKAA1, PRKACA, PRKCA, PRKCB, PRKCD, PRKCG, PRKD1, PRKG1, PRL, PRLR, PRMT7, PRODH, PROS1, PRPF8, PRPH2, PRPS1, PRPS2, PRRT2, PRX, PTGES, PUF60, PVALB, PYGB, PYGL, PYGM, PYY, QDPR, QPCT, QPCTL, RAB11A, RAB1A, RAB35, RAB5A, RAB8A, RAG2, RAPGEF2, RARS2, RBM39, RBMX, RBX1, RDH12, REN, RERE, RHAG, RHBG, RHCE, RHCG, RHD, RHEB, RHO, RHOJ, RIMS1, RINT1, RIOK1, RIPK3, RMND1, RNF207, RNH1, ROM1, RP9, RPE65, RPGR, RPGRIP1L, RPL26, RPL27, RPL35, RPS25, RPS27A, RPS3A, RPS8, RPSA, RPUSD4, RRAGC, RTCB, RUVBL1, RUVBL2, RYR1, S100A8, S100B, SC5D, SCN1A, SCRN1, SCYL1, SDF2, SDHA, SDHB, SDHC, SEC61A1, SELE, SELL, SELP, SEPSECS, SERAC1, SERPINA1, SERPINA6, SERPINA7, SERPINB6, SERPINC1, SERPIND1, SERPINE1, SERPING1, SERPINH1, SF3A3, SFTPB, SFTPD, SFXN1, SFXN4, SGCB, SHMT1, SIRT1, SIRT2, SIRT3, SIRT4, SIRT5, SIX3, SKP1, SLC10A1, SLC12A1, SLC12A2, SLC13A3, SLC14A1, SLC15A1, SLC15A2, SLC17A5, SLC17A7, SLC18A2, SLC19A3, SLC1A1, SLC1A2, SLC1A3, SLC1A4, SLC1A5, SLC22A5, SLC22A6, SLC25A10, SLC25A11, SLC25A12, SLC25A13, SLC25A15, SLC25A19, SLC25A20, SLC25A21, SLC25A22, SLC25A24, SLC25A29, SLC25A3, SLC25A32, SLC25A37, SLC25A38, SLC25A42, SLC26A4, SLC2A1, SLC30A9, SLC37A4, SLC38A1, SLC38A2, SLC38A4, SLC3A1, SLC3A2, SLC4A1, SLC4A11, SLC4A2, SLC52A1, SLC52A3, SLC5A1, SLC6A19, SLC6A2, SLC6A6, SLC6A8, SLC7A11, SLC7A5, SLC7A6, SLC7A7, SLC7A9, SLC9A1, SLC9A3, SMN1, SMN2, SNCA, SNRPB, SNRPD1, SNRPD3, SNRPF, SNRPN, SNX9, SOD1, SORT1, SOX12, SP1, SP3, SPIN1, SPINK1, SPTAN1, SREBF1, SRR, SRSF3, SSB, SST, STK11, STK38, STX11, STX5, STXBP1, STXBP2, SUCLA2, SUCLG1, SUCLG2, SULF2, SULT2B1, SUOX, SURF1, SYMPK, SYNJ1, SYNJ2, SYP, TACO1, TALDO1, TANGO2, TAT, TBCK, TCF3, TCP1, TDO2, TF, TFPT, TG, TGFB1, TGM1, TGM2, TGM3, TGM4, TGM5, THNSL2, THRB, TJP2, TKT, TMEM126B, TMEM67, TMEM70, TMLHE, TNF, TNFSF10, TNNI3, TNNT2, TOP1, TP53, TPI1, TPK1, TPM1, TPM2, TPM3, TPM4, TRAF3IP2, TRAF5, TRAF6, TRAPPC11, TRIB3, TRIM21, TRIM5, TRIP6, TRPM3, TRPV1, TRPV3, TSFM, TSHR, TSPO, TTC19, TTR, TUBA1B, TUBB, TUBB2A, TUFM, TXN, TYMP, TYR, U2AF2, UBC, UBE2D1, UCHL1, UFD1, ULK2, UMPS, UNC13D, UNG, UPB1, UPF1, UQCC1, UQCR10, UQCRC2, UQCRH, UQCRQ, UROD, USH2A, USO1, USP15, USP53, VCAM1, VCP, VEGFA, VIM, VPS33B, VTN, WARS1, WDR19, WDR77, WNT1, WNT3A, XDH, YBX1, YWHAB, YWHAG, YWHAZ, ZBTB20, ZNF335, ZNRF1
